Paper: PMC5506437
Gene lists read by software from the paper's tables and supplementary files (Rummagene). Names were converted to human gene symbols, whatever the organism studied; row order is not kept.

Column: ACEL-16-888-s001.xlsx-S6-Unnamed_6
Caption: range 24, 90 years in the study sample are shown in Table 1 (Table **S1**)  Table S1 Characteristics of the study sample by cohort. Table S2 Primary model miRNA associations with hand grip strength. Table S3 Secondary model: miRNA associations with hand grip strength, additional adjustment for cell counts. Table S4 Secondary model: miRNA associations with hand grip strength, additional adjustment for cell counts. Table S5 miRNAs associated with muscle in the literature. Table S6 (a) miRNA–mRNA coexpression analysis. Table S7 Pathway analysis top 15 miRNAs. Table S8 Gene list for custom pathways. Table S9 Pathway analysis 11 miRNAs negatively associated with grip strength  Click here for additional data file
Genes (1527): AATF, ABCC4, ABCG2, ABHD18, ABHD2, ABHD5, ABTB1, ACADM, ACADVL, ACKR1, ACP3, ACSL6, ACTN1, ACTR10, ACTR2, ACTR3, ADAM17, ADAM8, ADAM9, ADAT1, ADCK1, ADD1, ADIPOR1, ADK, ADSL, ADSS2, AGBL5, AGPAT4, AHCYL1, AHSP, AIF1, AK1, AKAP19, AKAP7, AKAP9, AKIRIN2, AKT1, AKT3, ALG6, ALG8, ALOX5, AMFR, AMPD2, AMY2B, AMZ2, ANGEL1, ANK1, ANKH, ANKRD11, ANKRD26, ANP32E, ANTXR2, ANXA5, AP1AR, AP1G1, AP1G2, AP2A1, AP2B1, AP2M1, AP3S2, AP5Z1, APAF1, APEX1, APH1A, APLF, APOBEC3C, APPBP2, APPL1, APPL2, APRT, ARAP1, ARF3, ARFGAP3, ARHGAP12, ARHGAP25, ARHGAP30, ARHGAP45, ARHGEF1, ARHGEF12, ARHGEF3, ARHGEF7, ARL15, ARL3, ARL4A, ARNT, ARPC1B, ARPC5, ARRB1, ARRDC3, ARSD, ASB2, ASCC2, ASH1L, ASH2L, ASNS, ATAD2, ATAD5, ATF6, ATF7, ATF7IP, ATG12, ATG13, ATG3, ATG9A, ATP1B2, ATP2A2, ATP5F1B, ATP5F1C, ATP5F1E, ATP5ME, ATP5MG, ATP6AP2, ATP6V0B, ATP6V0E1, ATP6V1B2, ATP6V1F, ATP6V1G1, ATP8B1, ATRAID, AUH, AZIN1, B2M, BABAM1, BABAM2, BAG1, BAG6, BAZ1B, BAZ2A, BCAS3, BCCIP, BCL2, BCL2A1, BCL2L1, BEST1, BIN1, BKGD, BLMH, BLOC1S2, BNIP3L, BOD1L1, BPTF, BRAF, BRCC3, BRD2, BRIP1, BRIX1, BRK1, BTBD10, BTF3, BTG1, BUB3, BZW1, C11orf65, C18orf21, C19orf53, C1orf162, C1orf52, C3orf38, C5AR1, C6orf62, C6orf89, CA1, CA5B, CAB39, CACYBP, CALML5, CALR, CAMK2G, CAMKK1, CAPN1, CAPNS1, CAPRIN1, CAPRIN2, CAPZA1, CAPZA2, CARD8, CARM1, CASP1, CASS4, CAT, CAVIN2, CBLB, CBX5, CBX7, CCDC125, CCDC126, CCDC15, CCDC18, CCDC43, CCDC57, CCDC7, CCDC88A, CCL18, CCNDBP1, CCNG1, CCNG2, CCNH, CCNI, CCNL1, CCNL2, CD1D, CD200R1, CD226, CD3E, CD46, CD52, CD53, CD99L2, CDC16, CDC26, CDC27, CDC34, CDC40, CDC42BPA, CDC42SE2, CDC5L, CDC73, CDK12, CDKN3, CEACAM4, CEBPB, CEBPD, CELF1, CELF2, CEND1, CENPC, CENPE, CENPH, CENPI, CENPK, CENPT, CEP120, CEP128, CEP19, CEP250, CEP63, CEP70, CFAP53, CFAP92, CFL1, CFP, CHAF1A, CHD2, CHD4, CHEK2, CHFR, CHML, CHMP2A, CHMP4A, CHPF2, CHST11, CIAO2B, CIRSR, CKAP2L, CKLF, CLASP1, CLC, CLEC2B, CLEC4E, CLEC7A, CLNK, CLPTM1, CLPX, CLSPN, CLTB, CMAS, CMIP, CMTM1, CMTM6, CNN1, CNN2, CNOT1, CNOT7, CNPPD1, CNPY3, CNTLN, CNTRL, CNTROB, COG3, COL10A1, COMMD2, COMMD3, COMMD9, COQ6, CORO1A, CORO7, COTL1, COX6B1, COX6C, COX7B, COX8A, CPA3, CPEB2, CPQ, CPSF2, CPT1A, CREB3L2, CREBRF, CREBZF, CREG1, CRISP3, CRKL, CRTAP, CRTC3, CRYZL1, CSDE1, CSF1R, CSF2RB, CSF3R, CSNK1D, CSPP1, CST3, CSTA, CSTB, CSTF3, CTBS, CTCF, CTDSP2, CTDSPL2, CTPS1, CTSB, CUL4A, CWC25, CWC27, CWF19L2, CXCL1, CXCR4, CXXC1, CYBB, CYRIA, CYTH1, DAD1, DAXX, DCAF10, DCAF11, DCK, DCTN4, DCUN1D4, DDB1, DDI2, DDX17, DDX18, DDX46, DEFA4, DEGS1, DENND4A, DENND4B, DERL2, DGUOK, DHX29, DIAPH1, DIAPH2, DIP2B, DIPK2A, DLD, DLGAP5, DMAC1, DNAJA4, DNAJB11, DNAJB14, DNAJB2, DNAJB9, DNAJC16, DNAJC6, DNAJC7, DNAJC8, DNM2, DNMT1, DNTTIP2, DOCK10, DPF2, DRC2, DXO, DYM, DYNC1LI1, DYNLL1, DYRK1A, E2F2, EAF2, ECD, EEA1, EED, EEF2, EFCAB11, EFCAB13, EFTUD2, EGLN2, EID1, EIF1, EIF1AD, EIF2AK1, EIF2B2, EIF3B, EIF3D, EIF3G, EIF3H, EIF3I, EIF3J, EIF3K, EIF3L, EIF4B, EIF4EBP2, EIF4G2, EIF5, EMC2, EMC3, EML3, EML5, ENKUR, ENOPH1, ENSA, ENTPD4, EPB41L2, EPB42, EPG5, ERAP1, ERCC2, ERCC5, ERCC6, ERG28, ERGIC3, ERH, ESF1, ETFA, EVI2A, EZH2, F13A1, F2RL1, FAAH2, FAHD1, FAM174A, FAM20A, FAM20B, FAM228A, FAM50A, FAM53C, FAS, FAU, FBXO11, FBXO21, FBXO30, FBXO34, FBXO8, FBXO9, FBXW7, FBXW9, FCER1G, FCGRT, FCHO2, FCHSD2, FCMR, FEM1B, FFAR2, FGD3, FGFR1OP2, FGL2, FHIP2A, FIBP, FKBP8, FLACC1, FMR1, FOXJ3, FOXN3, FOXO4, FOXP3, FPR1, FRAT1, FRAT2, FURIN, FUS, FYRD1, FZD5, G3BP1, GABARAPL1, GABPB2, GALNT10, GARIN5B, GAS2L3, GATA2, GATAD2A, GATD3, GCLM, GDI1, GET3, GFM1, GID4, GIMAP2, GIMAP4, GIMAP7, GKAP1, GLB1, GLIPR1, GLO1, GLYCTK, GLYR1, GMFG, GMIP, GNA12, GNAI2, GNAI3, GNAZ, GNB4, GNB5, GNG11, GNG2, GNS, GOLGA4, GOLGA5, GOLGA7, GOLPH3L, GPALPP1, GPATCH2, GPATCH8, GRB2, GRK2, GRK4, GRK5, GRSF1, GSK3B, GSKIP, GSPT1, GTF2B, GTF3A, GTF3C3, GUCD1, GUK1, GYPB, GYPC, H1-2, H2AC21, H2AC6, H2AC8, H2AZ1, H3-3B, H3C10, H4C2, H4C3, H4C5, H4C8, H4C9, HACD2, HAGH, HARS2, HBM, HCLS1, HCST, HDGF, HDGFL2, HDIP1, HEATR1, HEBP2, HECTD4, HELB, HEMGN, HERC4, HERPUD1, HEXA, HGSNAT, HIPK1, HIPK3, HIRIP3, HK1, HK3, HMGB2, HMMR, HNMT, HNRNPA0, HNRNPA1, HNRNPH2, HNRNPH3, HNRNPM, HNRNPR, HNRNPUL1, HPS1, HPS4, HRH4, HSBP1, HSD17B11, HSD17B4, HSPH1, HTR1B, HTT, IARS1, ICAM2, ICE2, IDE, IDH1, IDS, IFI30, IFNAR2, IFT74, IGF1R, IGF2BP2, IGF2R, IGFL4, IGSF6, IKZF1, IL11RA, IL17RA, IL1RAP, IMP3, INO80, IRF1, IRF9, ISCA1, ISY1, ITCH, ITFG1, ITGA5, ITGAM, ITGAX, ITGB2, ITGB3BP, ITLN1, ITM2A, ITM2B, IWS1, JAML, JAZF1, JMJD7-PLA2G4B, KANK2, KANSL1, KARS1, KAT2A, KAT2B, KAT6A, KCNRG, KCTD13, KDM2A, KDM3B, KDM4A, KDM4B, KDM5B, KDM5C, KEL, KHNYN, KIAA0513, KIAA1191, KIF14, KIF15, KIF18A, KIF20B, KIF22, KIF23, KIF2A, KIFAP3, KLC3, KLF12, KLF13, KLF3, KLF6, KLHDC1, KLHDC2, KLHDC3, KLHL20, KLHL24, KLHL6, KLK1, KMT2C, KMT2E, KNL1, KPNA1, KPNA4, KPNA5, KPNA6, KRTAP6-1, LAMP1, LAMTOR3, LARP1, LARP1B, LATS1, LCE1B, LDB1, LDHB, LEO1, LETMD1, LGALS1, LGALS3, LGTN, LILRA2, LILRB5, LIN54, LIN7A, LIN7C, LIN9, LMAN2, LMBRD1, LNPEP, LNPK, LPAR2, LPCAT3, LPP, LRCH3, LRCH4, LRIG2, LRRC8A, LRRCC1, LRRFIP2, LSM14A, LST1, LTA4H, LTF, LUC7L2, LUC7L3, LY75, LY96, LYN, LYPD2, LYRM4, LYRM7, M6PR, MAF1, MAN1A2, MAN2C1, MANBA, MAP1LC3B, MAP2K3, MAP3K2, MAP3K7, MAP3K7CL, MAP4K5, MAPK1, MAPK1IP1L, MARF1, MARK2, MBD4, MBNL1, MBNL2, MCL1, MCOLN1, MCUB, MDH2, ME2, MED12, MED21, MEF2D, MEGF9, MELK, METAP2, METTL15, METTL22, METTL3, METTL9, MFAP1, MFNG, MFSD1, MFSD2B, MIB1, MICAL2, MINPP1, MKLN1, MLH3, MMAA, MMAB, MMD, MMP8, MMS19, MNAT1, MNDA, MOB1B, MPC2, MPHOSPH10, MPZL3, MRFAP1L1, MRNIP, MRPL21, MRPL37, MRPS21, MRPS28, MRPS33, MRTFA, MS4A2, MS4A6A, MSANTD4, MSL2, MSRB1, MT-ND4, MT-ND5, MTF2, MTFMT, MTMR14, MTMR3, MTSS1, MTURN, MUS81, MXI1, MYCT1, MYH10, MYH9, MYLIP, MYLK, MYO1F, MYO9B, NAA60, NAB1, NABP1, NABP2, NADK, NAMPT, NAP1L2, NAP1L4, NAPA, NAPG, NARS1, NAT9, NBEAL2, NCAPD2, NCAPG, NCAPH, NCBP1, NCEH1, NCF2, NCKAP1L, NCOR1, NDC1, NDFIP1, NDST1, NDUFA1, NDUFA2, NDUFA3, NDUFA8, NDUFAF1, NDUFB7, NDUFS3, NECAP2, NEDD1, NEDD4L, NEIL3, NEURL4, NFAT5, NFIB, NFIL3, NFKBIA, NFYC, NGDN, NIN, NLK, NLRP12, NME4, NMT1, NOAZFP, NOP10, NOP58, NOTCH1, NPAT, NPC1, NPC2, NRAS, NSMCE1, NSRP1, NSUN3, NT5C1B, NT5C3A, NUAK2, NUCB2, NUDT3, NUDT5, NUMB, NUP155, NUP54, NUP62CL, NUP98, NUSAP1, OAZ2, ODC1, ODF2, OPHN1, ORC2, ORMDL1, ORMDL2, ORMDL3, OS9, OSBP2, OSGIN2, OSTC, OSTM1, OTUD6B, OXA1L, P2RX7, PA2G4, PABIR1, PABIR3, PABPN1, PACS1, PACSIN2, PAFAH2, PAIP2, PAM16, PARP8, PBX2, PCBP1, PCF11, PCMT1, PCNT, PCNX4, PCSK5, PCTP, PCYT1A, PDCD4, PDE3B, PDGFRA, PDHX, PDZK1IP1, PECAM1, PEX19, PEX7, PFDN2, PFDN5, PFKL, PGP, PHAX, PHB2, PHC3, PHF1, PHF14, PHF3, PICALM, PIEZO1, PIGK, PIGT, PIGU, PIK3CD, PIK3R3, PILRA, PIM1, PINK1, PIP4K2A, PIP4K2C, PIP4P2, PIP5K1B, PITPNB, PKN1, PLAC8, PLAGL1, PLAGL2, PLBD1, PLCB2, PLCL2, PLEC, PLEKHO2, PLIN2, PNISR, PNN, POGZ, POLDIP3, POLE2, POLL, POLR2A, POLR2F, POLR2G, POLR3K, POMP, POP7, PPBP, PPDPF, PPFIBP2, PPHLN1, PPL, PPM1A, PPM1B, PPP1CA, PPP1CB, PPP1R35, PPP2R5B, PPP3CC, PPP4R3A, PPP4R3B, PPP5C, PPP6R1, PPWD1, PRCP, PRDX1, PRDX3, PRDX4, PREPL, PREX1, PRKAG1, PRKCD, PRKDC, PRMT2IP, PRPF3, PRPF38B, PRRC2B, PSAP, PSMA2, PSMA3, PSMB2, PSMB3, PSMB5, PSMB9, PSMC3, PSMD1, PSMD5, PSMD6, PSMD7, PSME4, PSMG2, PTGS1, PTK2, PTK2B, PTP4A1, PTP4A2, PTP4A3, PTPN6, PTPRA, PURA, PVRIG, PXYLP1, QSOX2, QTMAN, R3HDM4, RAB11A, RAB18, RAB1A, RAB23, RAB24, RAB29, RAB2A, RAB3GAP2, RAB3IP, RAB5IF, RAB7A, RACK1, RAD50, RANBP17, RANBP3, RANBP9, RAP1A, RAP1GAP, RAP2A, RAPGEF2, RARS1, RASGRP2, RASSF2, RBAK, RBBP5, RBM12B, RBM22, RBM39, RBM47, RBM48, RC3H2, RCOR3, RCSD1, RECQL, REEP4, RER1, RERE, RGL2, RGS10, RGS18, RGS2, RHBDD1, RHOBTB3, RHOT1, RHOT2, RIC8A, RICTOR, RINT1, RIPK4, RIPOR2, RIT1, RMC1, RNF10, RNF130, RNF149, RNF175, RNF181, RNF19B, RNF31, RNF34, RNF44, RNPEPL1, ROR1, RP2, RPGR, RPL11, RPL18, RPL22, RPL30, RPL35, RPL36AL, RPN2, RPP14, RPS15A, RPS16, RPS20, RPS23, RPS24, RPS29, RPS6, RPS6KA1, RPS6KA3, RRAGA, RRAGD, RRP8, RSF1, RTCA, RTCB, RUFY1, RUVBL2, S100A10, S100PBP, SAMD12, SAP18, SART1, SATB2, SBDS, SCAF8, SCAMP1, SCAP, SCCPDH, SCLT1, SCO1, SDCBP, SDCCAG8, SDE2, SDHAF2, SDR16C5, SEC14L4, SECISBP2, SELENBP1, SELENOH, SELENOK, SELENOT, SELL, SELPLG, SERINC1, SERTAD3, SETD2, SF1, SF3A3, SGTA, SH3BGRL3, SH3BP2, SH3GLB2, SH3KBP1, SKA3, SKAP2, SKP2, SLAIN1, SLAIN2, SLAMF6, SLC12A9, SLC15A3, SLC16A5, SLC19A1, SLC1A5, SLC25A36, SLC25A37, SLC25A39, SLC35A5, SLC35B1, SLC35E2B, SLC35F5, SLC38A1, SLC38A5, SLC38A6, SLC38A9, SLC40A1, SLC43A2, SLC44A4, SLC45A4, SLC46A3, SLC4A1, SLC6A8, SLC6A9, SLC71A1, SLC7A5, SLC7A6OS, SLC8A1, SLF1, SLMAP, SLTM, SMAD2, SMAD5, SMARCAD1, SMARCB1, SMARCC1, SMARCE1, SMC1B, SMC4, SMC6, SMPD2, SMYD2, SNAP29, SNAPC3, SNAPC5, SNCA, SNN, SNRNP25, SNRNP48, SNRNP70, SNRPF, SNU13, SNX1, SNX19, SNX20, SNX3, SNX4, SOD1, SOD2, SORL1, SOS1, SOX6, SP3, SP4, SPECC1, SPECC1L, SPG11, SPOP, SPOPL, SPPL3, SPRED1, SPTB, SREK1, SRF, SRGN, SRI, SRP72, SRPRB, SRRD, SRSF1, SRSF11, SRSF4, SRSF5, SRSF6, SRSF9, SRXN1, SSB, SSH2, SSR2, ST3GAL1, ST3GAL6, ST6GALNAC2, ST6GALNAC4, ST8SIA4, STAMBPL1, STAT6, STAU1, STIL, STIM2, STK17A, STK38, STK4, STOM, STPG4, STRBP, STRN3, STX16, STX7, STXBP5, STYX, SUCO, SUDS3, SUPT5H, SUPT7L, SWT1, SYF2, SYNRG, TAB2, TAB3, TADA2A, TAF15, TAF1D, TAF7, TAF8, TAGLN2, TALDO1, TANGO2, TAPBP, TARDBP, TAS2R40, TBC1D23, TBC1D24, TBCEL, TBPL1, TC2N, TCF12, TCIRG1, TECR, TENT5C, TERF2IP, TES, TESC, TEX9, TFAM, TFCP2, TFDP1, TFRC, TGFBR2, TGFBRAP1, THBS1, THOC5, THOC7, TIA1, TIAL1, TIGD7, TIMM21, TIPE2, TIPIN, TK2, TKT, TLCD4, TLE5, TLN1, TLR4, TM2D1, TMCC1, TMED10, TMED2, TMEFF1, TMEM116, TMEM131L, TMEM163, TMEM165, TMEM168, TMEM17, TMEM184B, TMEM258, TMEM259, TMEM43, TMEM59, TMEM65, TMEM71, TMEM91, TMOD1, TMOD3, TMSB10, TMX1, TNFAIP2, TNFAIP3, TNFRSF13C, TNFRSF1A, TNFSF13B, TNFSF14, TNFSF8, TNK2, TNS1, TOMM22, TOMM7, TOMM70, TOP1, TOP2A, TOPORS, TOR1AIP2, TP53, TPCN2, TPD52L2, TPGS2, TPR, TPT1, TRAF5, TRAK2, TRAM1, TRAPPC1, TRAPPC14, TRAPPC2L, TRAPPC6B, TRAT1, TRIM25, TRIM44, TRIM58, TRIP10, TRIP12, TRIP6, TRMT10A, TRMT61B, TRPC1, TRPC4AP, TSC22D2, TSG101, TSPO, TSTD2, TTC1, TTC17, TTI1, TTLL13, TTYH3, TUBB1, TUT7, TXNDC17, TXNDC9, TXNL4B, UBA1, UBA3, UBA52, UBA7, UBAC1, UBAP2, UBC, UBE2B, UBE2D2, UBE2D3, UBE2E1, UBE2F, UBE2G1, UBE2H, UBE2K, UBE2N, UBE2O, UBE2V2, UBE3B, UBE4A, UBL7, UBQLN1, UBR2, UBXN11, UCP2, UFD1, UGGT2, UGP2, UHMK1, UNC119B, UPF2, UPF3B, UPP1, UQCRC2, UQCRQ, USP14, USP15, USP20, USP34, USP4, USP48, USP6, USP7, UTP3, UVRAG, VAMP1, VAMP8, VAPB, VAV1, VCF1, VCP, VIPAS39, VMP1, VNN2, VPS11, VPS13D, VPS25, VPS37A, VPS39, VPS41, VPS4B, VPS72, VRK1, VSIR, VTA1, VTI1A, VWCE, WAS, WASF2, WASHC5, WBP2, WDFY2, WDHD1, WDR11, WDR12, WDR33, WDR37, WDR45, WDR6, WDR70, WFDC3, WIPF1, WIPI1, WIPI2, WNK1, XPC, XPO1, XPO7, XPR1, XRCC4, XRCC5, YARS1, YIPF1, YIPF3, YIPF6, YKT6, YLPM1, YME1L1, YPEL4, YPEL5, YTHDC1, YWHAE, YY1AP1, ZBTB1, ZBTB43, ZBTB44, ZBTB48, ZC3H13, ZCCHC17, ZDHHC16, ZDHHC3, ZDHHC7, ZEB1, ZEB2, ZER1, ZFAND5, ZFAND6, ZFR, ZMIZ1, ZMYM2, ZMYM6, ZNF106, ZNF17, ZNF326, ZNF383, ZNF385D, ZNF407, ZNF410, ZNF416, ZNF460, ZNF461, ZNF507, ZNF597, ZNF600, ZNF639, ZNF701, ZNF770, ZNF844, ZNHIT6, ZRANB1, ZRANB2, ZRSR2, ZWILCH

Column: ACEL-16-888-s001.xlsx-S6a-Unnamed_6
Genes (889): A2M, ABCA2, ABCB1, ABCD1, ABCD4, ABHD2, ABLIM1, ACSL5, ACTN4, ADAM8, ADD1, ADGRG1, ADGRG5, ADPGK, ADPRM, ADRB2, ADTRP, AEBP1, AGAP1, AGPAT4, AHR, AK5, AK9, AKAP7, AKAP8, AKT3, ALAS2, ALDH6A1, ALDOC, ALG3, ALS2CL, AMIGO1, AMN1, ANKRD12, ANKRD26, ANKRD46, ANKRD55, ANLN, ANP32E, ANXA1, ANXA2, AP2B1, APBA2, APBB1, APH1A, APLF, APOBEC3C, APOBEC3G, APOBEC3H, APPL1, APRT, AQP3, ARAP2, ARHGAP35, ARHGEF2, ARHGEF3, ARL4C, ARMC8, ARPC5L, ATAD2, ATAD5, ATL3, ATM, ATP10A, ATP2B4, ATP5ME, ATP5MG, ATP6V1A, ATP8B4, ATXN1, AURKA, AUTS2, BACH2, BAG1, BBLN, BBOF1, BCL2, BCL2A1, BEST1, BHLHE40, BMPR1A, BRAP, BRCA1, BRCA2, BRD1, BRIP1, BSG, BTLA, BUB1B, BZW2, C11orf65, C12orf57, C12orf75, C1orf21, CA6, CACHD1, CACNA2D2, CACNB1, CALHM2, CALR, CAMK2N1, CAMK4, CAMKMT, CAMSAP2, CAPN2, CAPRIN2, CARMIL1, CASP1, CBLB, CBR3, CBX5, CCAR1, CCDC141, CCDC15, CCDC18, CCDC7, CCDC77, CCDC91, CCL4, CCL5, CCR7, CCS, CD160, CD2, CD27, CD28, CD2BP2, CD300A, CD52, CD58, CD8A, CD99L2, CDC34, CDC37L1, CDCA7L, CDK14, CDK4, CDK6, CDKN3, CELF1, CENPE, CENPF, CEP135, CEP250, CEP70, CERS6, CFDP1, CFH, CFLAR, CHD2, CHD3, CHD9, CHFR, CHML, CHMP4A, CHMP7, CHN2, CILK1, CLASP1, CLDND2, CLSPN, CLSTN3, CMTM1, CNKSR2, CNOT4, CNOT8, CNTLN, CNTROB, COL10A1, COL19A1, COLGALT2, COQ10B, CORO1A, COX6B1, COX8A, CPEB2, CPSF6, CREB3L2, CREBRF, CRLF3, CRTC3, CSPP1, CSRP3, CST7, CTSW, CUBN, CUL4A, CX3CR1, CXCR3, CXCR4, CXCR6, CYLD, CYP4F3, CYTH1, DACH1, DACT1, DAPK3, DARS1, DCAF8, DDI2, DELE1, DEPDC5, DGKA, DIDO1, DIPK1A, DLG3, DLG5, DLGAP5, DMC1, DNAJC1, DNAJC11, DNAJC8, DOCK10, DOCK9, DPH5, DPP4, DPP9, DPYSL2, DSC1, DSC2, DTL, DYNC1H1, ECPAS, EDAR, EEA1, EEIG1, EFCAB13, EGLN2, EID1, EIF1AX, EIF3E, ELOVL6, ELP3, EML5, ENKUR, ENO3, ENPP2, ENPP4, ENPP5, EOMES, EPCIP, EPHA1, EPHA4, EPHX2, EPS15, ERCC6L2, ERN1, ETS1, EZH2, EZR, F2R, F7, FAM117B, FAM13A, FAM13B, FAM168B, FAM20B, FAM47B, FAM53B, FASLG, FBXL22, FCHO2, FCMR, FCRL6, FEM1B, FGFBP2, FHIT, FHL1, FKBP11, FKBP3, FLACC1, FLII, FLNA, FLNB, FLT3LG, FOCAD, FOXJ3, FOXO4, FOXP1, FUS, FXYD5, FYCO1, FYN, GAB3, GAL3ST4, GALNT10, GATA3, GBA2, GCNT4, GDF11, GDI1, GGPS1, GIGYF2, GIMAP7, GK5, GKAP1, GLB1L2, GLRX, GLYR1, GNAO1, GNG11, GNG2, GNGT2, GNLY, GOLGA4, GON4L, GORASP2, GOSR1, GP5, GPANK1, GPBP1, GPR18, GPR65, GPR75, GPRASP1, GPRC5B, GPRIN3, GRAMD2B, GRK2, GSE1, GSK3B, GTF3C3, GYG1, GZMA, GZMB, GZMH, GZMK, H2AC11, H4C3, H4C5, HAUS6, HAVCR1, HDAC3, HDAC9, HDHD3, HEATR9, HENMT1, HGSNAT, HIPK1, HIVEP1, HKDC1, HMBOX1, HMMR, HNRNPH1, HNRNPLL, HNRNPM, HOOK1, HP1BP3, HPS3, HRAS, HSBP1, HSF2, HTATIP2, HTR1D, IARS2, ICE2, ICOS, IFNG, IFT38, IFT74, IGF1R, IGFBP3, IGSF9B, IKZF2, IKZF3, IL10RA, IL18R1, IL24, IL2RB, IL6ST, ILK, INPP4B, INPP5A, IRF4, ITCH, ITGA6, ITGAL, ITGB1, ITK, JAG1, JAKMIP1, JAKMIP2, KATNAL1, KCNN1, KIF11, KIF13B, KIF14, KIF15, KIF18A, KIF19, KIF20B, KIF21A, KIF23, KIF5C, KLC1, KLF3, KLHDC1, KLHL3, KLHL6, KLRB1, KLRC3, KLRD1, KLRF1, KLRG1, KLRK1, KMT2C, KNL1, KPNA1, KPNA5, LAPTM4B, LARP1B, LAT, LCOR, LDHB, LDLRAP1, LEF1, LEPROTL1, LGALS1, LGALS8, LGMN, LGR6, LIN7C, LINS1, LMO7, LPCAT1, LPP, LRCH1, LRP6, LRRC8C, LRRCC1, LRRFIP2, LRRN3, LTBP3, LUZP1, LY6G6D, LYAR, MAF, MAL, MALT1, MAML2, MAN1A2, MAN1C1, MAP3K2, MAP3K5, MAP3K7, MAP3K7CL, MAP4, MAP4K5, MAPDA, MAPK1, MARK2, MARK3, MAST4, MATK, MBNL1, MBNL2, MC5R, MCM3AP, MCOLN2, MCUB, MDH2, MEA1, MED15, MELK, METTL17, MFAP3, MFHAS1, MGAT4B, MGAT5, MICAL2, MICU3, MIS18BP1, MKI67, MLH3, MLLT3, MMD, MPHOSPH9, MRPL37, MRTFB, MS4A2, MTA1, MTG2, MTR, MTRR, MTSS1, MVB12B, MVP, MYC, MYCBP2, MYO6, N4BP2, N4BP2L2, NAA16, NAA25, NAB2, NAMPT, NAP1L1, NAP1L4, NBAS, NBEA, NCALD, NCEH1, NCOR2, NCR3, NDE1, NDUFA12, NECAP2, NECTIN3, NEIL3, NEK1, NELL2, NEMF, NEO1, NF1, NFATC2, NFATC3, NFYC, NHERF1, NIPAL3, NKG7, NMUR1, NOG, NOSIP, NPAS2, NPC1, NPLOC4, NR3C2, NRBP1, NRCAM, NUCB2, NUP214, NUP62CL, NUSAP1, OPTN, OR2AK2, OR5M10, ORMDL1, OSBPL2, OSBPL3, OTUD7B, OXNAD1, PAN3, PANK2, PAPOLG, PARP8, PBX2, PCED1B, PCSK5, PCTP, PDE3B, PDE7A, PDE9A, PDGFD, PDHX, PDK1, PDK4, PDZD4, PGGHG, PGLYRP1, PGM1, PHACTR2, PHLDB2, PHTF1, PICALM, PIGV, PIK3CG, PIK3IP1, PIK3R3, PIM2, PIP5K1B, PIWIL1, PKN1, PKN2, PLAC1, PLAG1, PLCB1, PLCG1, PLCL1, PLEKHA5, PLEKHA6, PLEKHB1, PLIN2, PLXND1, PNISR, PNO1, POLDIP3, POLE2, POLR2F, POLRMT, PPAN, PPL, PPP1R15A, PPP2R2B, PPP6R3, PRC1, PRDM1, PRDX2, PRDX4, PRF1, PRKCA, PRMT2IP, PRPSAP2, PRR5L, PRRC2B, PRSS23, PRXL2A, PSIP1, PSMA3, PSMB2, PSME3, PSPC1, PTGDR, PTGDS, PTGER2, PTK2, PTPN13, PTPN22, PTPN6, PTPN7, PTPRA, PTPRK, PTPRM, PUM2, PYHIN1, PZP, QPCTL, QSOX2, QTMAN, RAB11FIP1, RAB23, RAB24, RAB30, RAB3GAP2, RAB5IF, RABGAP1L, RAP1GAP2, RAP1GDS1, RAPGEF6, RARRES2, RASA2, RASGRF2, RASGRP2, RASSF1, RASSF4, RBBP8, RBL1, RBM11, RBM14, RBM22, RBM23, RBM24, RBM33, RBM39, RBMS1, RCAN3, RCN2, RDM1, RETREG1, RFTN1, RGS18, RGS9, RHOH, RHOU, RIC3, RMC1, RNF10, RNF115, RNF125, RNF144A, RNF19A, RNF4, RORA, RPAP2, RPL18, RPL30, RPL35, RPL36AL, RPL39L, RPP30, RPRD1A, RPS16, RRAS2, RSBN1, RUFY2, RUNX2, RUNX3, S100A10, SAMD3, SANBR, SARAF, SAT2, SATB1, SCAI, SCAMP1, SCLT1, SCML1, SDCCAG8, SDF2, SEC14L2, SEC62, SELENBP1, SERINC5, SET, SETD2, SETD5, SH2D2A, SH3BGRL3, SIAH1, SKA3, SLAIN2, SLAMF1, SLAMF6, SLAMF7, SLC16A10, SLC1A5, SLC20A1, SLC25A46, SLC38A1, SLC4A1, SLC4A4, SLC7A5, SLC7A6, SLC7A8, SLF1, SLFN13, SMAD5, SMARCA1, SMARCC2, SMC1B, SMC4, SND1, SNTB2, SNU13, SNX3, SNX9, SORCS3, SORD, SP5, SPTB, SPTBN1, SRM, SRRM2, SRSF7, SRSF9, ST3GAL6, ST8SIA4, STARD5, STAT4, STEAP4, STIL, STIM1, STK17B, STK39, STOM, STRN3, STX1B, SUN1, SWT1, SYNE1, SYNE2, SYT11, SYTL2, TADA2A, TAF5L, TAF8, TAPT1, TARBP1, TARP, TBC1D4, TBC1D5, TBCB, TBK1, TBX21, TCEA3, TCF7, TCP1, TESPA1, TEX9, TFDP2, TGFBR3, THAP5, THNSL1, TIGIT, TIMD4, TIPARP, TLE4, TLR3, TM9SF4, TMED2, TMED4, TMEM123, TMEM126B, TMEM184C, TMEM254, TMEM258, TMEM263, TMEM38B, TMEM43, TMIGD2, TMUB2, TNFRSF17, TNIP3, TNPO1, TOP2A, TOX, TPCN1, TPRG1, TRAK1, TRAP1, TRAPPC6B, TRAT1, TRIM23, TRIM31, TRPC4AP, TRRAP, TSHZ2, TSPO, TTC22, TTC3, TTC9B, TUBB4B, TUBD1, TXK, TXNDC5, U2AF1L4, U2AF2, UBAP1, UBAP2, UBE4B, UBR4, UBXN10, UBXN4, UGT2B4, UHMK1, UNC119B, UPF2, USP28, USP4, VAMP1, VAMP3, VAPB, VAV3, VCF1, VCP, VIM, VN1R1, VPS33A, VPS36, VRK1, VSIG1, WDHD1, WDR75, WDR88, WFDC3, WHR1, WNK1, WWP1, XPR1, XRCC5, YPEL1, YWHAQ, YY1AP1, ZBTB20, ZBTB25, ZBTB34, ZBTB4, ZBTB49, ZC3H18, ZC4H2, ZFAND3, ZFAND6, ZFP36, ZMAT1, ZMYM6, ZNF143, ZNF185, ZNF264, ZNF365, ZNF487, ZNF529, ZNF577, ZNF683, ZNF70, ZNF84, ZRANB2, ZUP1, ZWILCH, ZZEF1, ZZZ3

Column: ACEL-16-888-s001.xlsx-S7-Unnamed_2
Genes (303): ACADM, ACADVL, ACSL6, ACTN1, ADAM17, ADK, ADSL, ADSS2, AGPAT4, AHCYL1, AK1, AKT1, AKT3, ALG6, ALG8, ALOX5, AMFR, AMPD2, AMY2B, AP2A1, AP2B1, AP2M1, APAF1, APH1A, APRT, ARAP1, ARFGAP3, ARHGEF1, ARHGEF12, ARHGEF7, ARPC1B, ARPC5, ARRB1, ASNS, ATF6, ATP2A2, ATP5F1B, ATP5F1C, ATP5F1E, ATP5ME, ATP5MG, ATP6V0B, ATP6V0E1, ATP6V1B2, ATP6V1F, ATP6V1G1, AUH, BAG1, BCL2, BRAF, CALML5, CALR, CAPN1, CAT, CBLB, CCL18, CDC16, CDC26, CDC27, CDC34, CDC40, CDC5L, CFL1, CHMP2A, CHMP4A, CHPF2, CLTB, CMAS, COQ6, COX6B1, COX6C, COX7B, COX8A, CREB3L2, CRKL, CSF1R, CUL4A, CXCL1, CXCR4, DAD1, DCK, DCTN4, DDB1, DDX46, DEGS1, DERL2, DGUOK, DIAPH1, DIAPH2, DLD, DNAJB11, DNAJB2, DNAJC6, DNM2, DNMT1, EEA1, EFTUD2, EIF1, EIF2AK1, EIF2B2, EIF3B, EIF3D, EIF3G, EIF3H, EIF3I, EIF3J, EIF4B, EIF4G2, EIF5, FAS, FBXW7, FGD3, GALNT10, GCLM, GLB1, GLYCTK, GNA12, GNAI2, GNAI3, GNB4, GNB5, GNG11, GNG2, GNS, GRB2, GRK2, GRK4, GRK5, GSK3B, GUK1, HERC4, HERPUD1, HEXA, HGSNAT, HK1, HK3, HNRNPA1, HNRNPM, HSD17B4, HSPH1, HTT, IDE, IDH1, IDS, IGF1R, ISY1, ITCH, ITGA5, ITGAM, ITGAX, ITGB2, JMJD7-PLA2G4B, LDHB, LMAN2, LTA4H, LYN, MAN1A2, MAPK1, MDH2, MMAB, MYH10, MYH9, MYLK, NADK, NCBP1, NCKAP1L, NDC1, NDST1, NDUFA1, NDUFA2, NDUFA3, NDUFA8, NDUFB7, NDUFS3, NEDD4L, NFKBIA, NME4, NRAS, NT5C1B, NT5C3A, NUP155, NUP54, NUP98, ODC1, OS9, PAFAH2, PCBP1, PCYT1A, PDGFRA, PDHX, PFKL, PGP, PHAX, PIGK, PIGT, PIGU, PIK3CD, PIK3R3, PIP4K2A, PIP4K2C, PIP5K1B, PLCB2, PNN, POLE2, POLR2A, POLR2F, POLR2G, POLR3K, POP7, PPBP, PPP1CA, PPP1CB, PPP3CC, PREX1, PRKCD, PRPF3, PRPF38B, PTGS1, PTK2, PTK2B, RAB11A, RAB7A, RAP1A, RASGRP2, RBM22, RPN2, RPP14, RUFY1, SAP18, SART1, SF3A3, SH3GLB2, SH3KBP1, SKP2, SMAD2, SMPD2, SNCA, SNRNP70, SNRPF, SNU13, SOD1, SOD2, SOS1, SRSF1, SRSF4, SRSF5, SRSF6, SRSF9, SSH2, SSR2, ST3GAL1, ST3GAL6, ST6GALNAC4, SYF2, TALDO1, TBPL1, TCIRG1, TFAM, TFRC, TGFBR2, THOC5, THOC7, TK2, TKT, TNFRSF1A, TP53, TPR, TRAM1, TRIP12, TSG101, UBA1, UBA3, UBA7, UBE2B, UBE2D2, UBE2D3, UBE2E1, UBE2F, UBE2G1, UBE2H, UBE2K, UBE2N, UBE2O, UBE3B, UBE4A, UBQLN1, UFD1, UGGT2, UGP2, UPF2, UPF3B, UPP1, UQCRC2, UQCRQ, VAV1, VCP, VPS25, VPS37A, VPS4B, VTA1, WAS, WASF2, XPO1

Column: ACEL-16-888-s001.xlsx-S8-Supplemental_Table_8_Genes_in_the_insulin_signaling_and_mTOR_pathways
Genes (126): AGAP2, AKT1, AKT2, AKT3, ARAF, ATG12, ATM, BCL2L11, BCL6, BNIP3, BRAF, C8orf44-SGK3, CAT, CCNB1, CCNB2, CCNB3, CCND1, CCND2, CCNG2, CDK2, CDKN1A, CDKN1B, CDKN2D, CHUK, CREBBP, CSNK1E, EGF, EGFR, EP300, FASLG, FBXO25, FBXO32, FOXG1, FOXO1, FOXO3, FOXO4, FOXO6, G6PC2, GABARAP, GADD45A, GADD45B, GADD45G, GRB2, GRM1, HOMER1, HOMER2, HOMER3, HRAS, IGF1R, IKBKB, IL10, IL6, IL7R, INS, INSR, IRS1, IRS2, IRS4, KLF2, KRAS, MAP2K1, MAP2K2, MAPK1, MAPK10, MAPK11, MAPK12, MAPK13, MAPK14, MAPK3, MAPK8, MAPK9, MDM2, NLK, NRAS, PCK1, PCK2, PDPK1, PIK3CA, PIK3CB, PIK3CD, PIK3CG, PIK3R1, PIK3R2, PIK3R3, PIK3R5, PLK1, PLK2, PLK3, PLK4, PRKAA1, PRKAA2, PRKAB1, PRKAB2, PRKAG1, PRKAG2, PRKAG3, PRMT1, PTEN, RAF1, RAG1, RAG2, RBL2, S1PR1, S1PR4, SETD7, SGK1, SGK2, SGK3, SIRT1, SKP2, SLC2A4, SMAD2, SMAD3, SMAD4, SOD2, SOS1, SOS2, STK11, STK4, TGFB1, TGFB2, TGFB3, TGFBR1, TGFBR2, TNFSF10, USP7

Column: ACEL-16-888-s001.xlsx-S8-Unnamed_3
Genes (153): AKT1, AKT1S1, AKT2, AKT3, ATP6V1A, ATP6V1B1, ATP6V1B2, ATP6V1C1, ATP6V1C2, ATP6V1D, ATP6V1E1, ATP6V1E2, ATP6V1F, ATP6V1G1, ATP6V1G2, ATP6V1G3, ATP6V1H, BRAF, CAB39, CAB39L, CHUK, CLIP1, DDIT4, DEPDC5, DEPTOR, DVL1, DVL2, DVL3, EIF4B, EIF4E, EIF4E1B, EIF4E2, EIF4EBP1, FLCN, FNIP1, FNIP2, FZD1, FZD10, FZD2, FZD3, FZD4, FZD5, FZD6, FZD7, FZD8, FZD9, GRB10, GRB2, GSK3B, HRAS, IGF1, IGF1R, IKBKB, INS, INSR, IRS1, KRAS, LAMTOR1, LAMTOR2, LAMTOR3, LAMTOR4, LAMTOR5, LPIN1, LRP5, LRP6, MAP2K1, MAP2K2, MAPK1, MAPK3, MAPKAP1, MIOS, MLST8, MTOR, NPRL2, NPRL3, NRAS, PDPK1, PIK3CA, PIK3CB, PIK3CD, PIK3CG, PIK3R1, PIK3R2, PIK3R3, PIK3R5, PRKAA1, PRKAA2, PRKCA, PRKCB, PRKCG, PRR5, PTEN, RAF1, RHEB, RHOA, RICTOR, RNF152, RPS6, RPS6KA1, RPS6KA2, RPS6KA3, RPS6KA6, RPS6KB1, RPS6KB2, RPTOR, RRAGA, RRAGB, RRAGC, RRAGD, SEC13, SEH1L, SESN2, SGK1, SKP2, SLC38A9, SLC3A2, SLC7A5, SOS1, SOS2, STK11, STRADA, STRADB, TBC1D7, TELO2, TNF, TNFRSF1A, TSC1, TSC2, TTI1, ULK1, ULK2, ULK3, WDR24, WDR59, WNT1, WNT10A, WNT10B, WNT11, WNT16, WNT2, WNT2B, WNT3, WNT3A, WNT4, WNT5A, WNT5B, WNT6, WNT7A, WNT7B, WNT8A, WNT8B, WNT9A, WNT9B

Column: ACEL-16-888-s001.xlsx-S9-Unnamed_2
Genes (83): AKT3, ATM, BCL2, BCL2A1, BRAP, CAMK4, CAPN2, CBLB, CCL4, CCL5, CCR7, CD28, CD8A, CDK4, CDK6, CFLAR, CREB3L2, CTSW, CX3CR1, CXCR3, CXCR4, CXCR6, ERN1, ETS1, FASLG, FHIT, FOXO4, FYN, GATA3, GNAO1, GNG11, GNG2, GNGT2, GSK3B, GZMB, HRAS, ICOS, IFNG, IGF1R, IL2RB, ILK, ITGAL, ITK, JAG1, KLRC3, KLRD1, KLRK1, LAT, LEF1, MAF, MALT1, MAML2, MAP3K5, MAP3K7, MAPK1, MYC, NCR3, NF1, NFATC2, NFATC3, PDGFD, PIK3CG, PIK3R3, PLCB1, PLCG1, PRF1, PRKCA, PTK2, PTPN13, PTPN6, RASA2, RASGRF2, RASGRP2, RASSF1, RRAS2, RUNX3, STAT4, TBK1, TBX21, TCF7, TLR3, VAV3, YWHAQ
